Paper: PMC8675249
Gene lists read by software from the paper's tables and supplementary files (Rummagene). Names were converted to human gene symbols, whatever the organism studied; row order is not kept.

Column: fnmol-14-759404.nxml--MAP
Caption: corpus callosum, the anterior commissure, the corticospinal tracts or optic nerves in human patients (**Table 1**)  Links of microtubule-associated proteins (MAPs) with axon guidanceTUBB3TUBA1ATUBB (TUBB5)TPX2MAP1BTauCRMP2DCXSCG10SpastinFignl1KIF21AKIF21BKIF2ADynein motor complexKinesin-5Kinesin-1 motor complexKIF13BKIF1BPKIF1BβEB1, EB3CLASPAPCAPC2MACF1NAV1XMAP215TACC3Gas2L1DAAMmDia1, mDia3FMN2
Genes (19): TPX2, TUBB3, KIF21B, DPYSL2, DCX, KIF21A, APC, KIFBP, CLASRP, TUBA1A, KIF2A, MACF1, TACC3, MAP1B, STMN2, FMN2, KIF13B, NAV1, APC2
